Paper: PMC12167932 (part 5 of 6)
Source: Rummagene, which extracts columns of genes from supplementary tables. Genes are given as human symbols even where the study used another organism, and not in the table's order.

Column: can-24-3023_supplementary_table_6_suppst6.xlsx-S6L-HGNC
Genes (1908): RASGRP1, TRIM56, PLXNC1, PDK4, ATM, LYRM9, RPS6KA3, PLAAT1, RPL26L1, CYRIB, LASP1, C2CD3, NABP1, GJA1, RRP36, SPTAN1, PSMD8, CA12, BCAM, ZRANB1, RPS23, GREB1, ABHD14A, IFI16, ABHD2, WDR43, ARAP1, GTF2IRD2, TPP1, MT-ND3, ETNK1, LRRC10B, CYB5D2, RBIS, EXOG, DENND6A, RLN2, HDAC2, ZBTB20, CNTRL, CAPS, AKR1A1, LRRFIP2, LRP1, EVL, STARD13, ITM2C, CEP57L1, DHX8, APOE, DNAL1, MED13, GCNT2, ZNF483, BTG3, DMTF1, FKBP5, DDX3X, PNPLA2, GPR162, CLK1, DCAF1, XPC, CFAP69, TSPYL1, SAT1, RPL14, CUX1, AKNA, GTF2H1, ARHGEF35, SSH3, MRPL37, PPP2CA, SQLE, IGF1R, UQCRB, TTC21B, C5AR2, CCDC12, DCAF13, MNAT1, VMP1, CEP120, PCGF2, SGSM2, DNAJC12, ABCB6, SLC25A26, ATP5PD, LPP, ABL2, DNMBP, RAD51D, PLEKHA7, SGK3, APOM, ZNF92, HEMK2, PSMD7, DLST, SUCLG2, PCNX1, PDLIM1, CHCHD2, IFT57, SDHD, VPS13A, MLLT11, CCDC170, ZNF254, ZNF638, IRF1, PIP5KL1, MAFG, DOC2A, TOGARAM1, CLMN, WBP1L, MPHOSPH8, PEA15, BACC1, LSM10, TAF1, ZFYVE1, RELL1, KIAA0753, DHRS7B, MACF1, GTF2IRD2B, ATR, RRAS, ELF1, SLC4A7, TMEM220, CFAP91, SYNE2, MBIP, CCL4, MRPS17, MFGE8, STON2, BTF3L4, RAB11FIP2, FKBP1B, ADA2, ZNF100, ARID4A, ZMYND15, FYB2, HMBOX1, ARGLU1, TRAF3, ANKS1B, CNNM4, CENPM, MRPS7, RRAGA, THNSL2, UTRN, NINJ1, AFF4, ABCC4, BCLAF3, ARHGAP33, ZNG1E, INO80D, PTGR2, RPL3, NFATC2, ITGA5, DTX3, MCTS1, ITGA10, NKTR, STAT5A, SIDT1, JAK1, WDR89, SRD5A3, SYNJ2BP, UVRAG, MYO1C, IER3, LMCD1, EIF3F, VSIG2, CTC1, ACOX1, PSMA5, RLF, ZNF680, ERGIC1, RAB27A, SIAE, DDX18, JMJD4, CCT7, NXNL2, CEMIP2, TSEN54, SMC5, SENP7, GMPS, MARCHF7, ZNF654, BRD4, PKNOX1, SAMD11, NEBL, CISD3, CYC1, PUF60, TMEM243, CALML5, LAMTOR2, MRPL36, UBR3, WDR27, ZSCAN18, CAMK1, MRTFB, CCNG1, SECISBP2, FERMT2, DAAM1, CLDN4, RASEF, IRS2, MDM4, CLIP4, SLC40A1, ERBB4, SAMD9L, MAPK1IP1L, TSC22D2, OGT, SVIP, SH3BGRL2, SEPTIN10, ABCA5, VCL, PAFAH1B1, BAHCC1, ULK4, RAPGEF6, SAMD8, FDX1, DCUN1D3, TDRD3, API5, PPP1R13B, BCL7B, ZMAT1, MRPL58, PDE12, CPEB4, NRARP, JUND, GADD45GIP1, APOL1, FHIT, ETF1, SLC25A36, RNASEH2C, CLPTM1L, DELE1, CLDND1, COL4A5, IL10RB, EIF1B, MT-ND1, TMEM147, MAP2K3, DAGLA, EP300, RELT, ABAT, NUP160, MAP4K5, NDRG2, ANG, ZNF721, ZNF655, GSPT2, EIF4E2, SSR4, RPAIN, MAOA, CRK, TPBG, TRMT9B, SEPTIN4, EOLA1, FXR2, SLC22A5, SYNGR2, AKT3, KAT6B, KIAA0319L, FSTL3, ANKRD49, FOSL1, CMAS, CLTB, IFT74, FES, RPL34, KDM6B, ING1, NCS1, TRIM66, WDR19, TARDBP, AQP3, NEK9, MPP7, BTF3, FNDC3A, FAM171B, EMP1, TNK2, ZNF587B, COX7B, C1R, SP6, HLA-B, RALY, RXYLT1, GDAP1, ESD, GIGYF1, MMP15, FMOD, PLEKHO2, LRP10, STOM, C1orf122, NR3C1, MATN3, SCD, ADAM17, MED6, SHARPIN, UGGT2, ZNF44, RNLS, TENT5A, ACBD4, PPP3CC, LGALS7B, IGSF22, ARHGAP40, ENOPH1, NT5DC1, LPIN1, DENND4A, DIAPH1, KMT5B, KIAA1143, LRRC8E, XPOT, NOL3, ZFX, ILF3, IQANK1, ZKSCAN8, PPIG, RIDA, ZBTB38, BTBD8, H3C10, GDI2, USF2, ANKRD36, KLHL28, ARHGEF17, C5orf22, CTNNB1, RPL9, SYNPO, TRPV6, PCM1, CDS2, HGSNAT, EPB41, TXNRD1, RILPL2, CFD, HNRNPH1, GNG12, IFRD1, FBXL17, MBOAT1, GKAP1, RNF223, COQ9, ABHD5, PCSK6, RAB3D, GARIN4, CCNB2, NR4A3, ATP6AP1, TJP1, ABCD4, BOP1, APLP2, TES, ENC1, NFKB1, RPL26, YAP1, POLR3GL, SPTY2D1, MOCS1, EPM2AIP1, PRR7, ARHGEF1, SLC39A9, TK2, AK3, PRDM2, DYNC1H1, CWF19L2, DYNLRB1, OSBPL1A, EPHX2, DNAJC24, CLASP1, BMAL1, MALT1, CAPG, FBXO34, SNX19, THSD4, LYPLA2, ARID2, SHF, PAIP1, PSMD11, UBL4A, LYPD6B, NFAT5, RBPJ, CHURC1, ARHGAP39, QRICH2, HID1, RABEP2, TNFRSF11B, TMCC1, FKBP4, HAUS4, GALC, GHDC, WWC1, KIAA1328, ITPR2, ZNF620, CFAP68, TGFB1I1, NICN1, CACNG4, CHKB, G6PD, ZBTB16, SLC1A5, HOMER3, PFDN6, ZC3HAV1, RIF1, GAMT, CCDC68, SENP6, INTS8, FBLN1, PRCP, EMC7, ZNF101, KCNMA1, DUSP16, NUP35, CCPG1, MAGI1, CEP85L, GRINA, CYLD, HLA-A, BGN, COXFA4L3, EPC2, USP8, PLEKHG3, NXF1, INAFM1, EMC2, EMSY, PSMB4, MADD, TLCD1, CCDC85C, SERHL2, PODXL2, NXN, GSTK1, CDK5RAP2, DORIP1, LPAR6, CDCA7L, WTIP, FHL2, JDP2, BAZ2B, CELSR1, USP22, TRMO, ZNF839, SFPQ, SF1, GRB14, GALNT6, RAB2B, ARHGEF7, VAMP2, E2F1, VSTM2L, ITFG2, TBC1D5, DBNDD2, TINF2, USP25, CRYAB, CACNA2D2, CNOT2, FZD5, ANKHD1, CCNL1, MB, ARPP19, SQOR, CTR9, TMEM135, MRPL41, PSD4, ADGRG6, KDSR, MAN2C1, USP16, NAMPT, EIF2S1, RPL32, A1BG, ARL1, ACTN1, WDR35, PHF2, MOK, PLEKHA4, CNNM3, DDX39B, PSMA2, MIER1, CFAP70, DSEL, ANKRD36C, CAMLG, LIN7C, STIM1, MRE11, ZSWIM6, PSORS1C1, LRIG1, ZC3H13, KCNN4, SEPHS2, CDC6, RALGAPA1, FAM110A, DMTN, VPS51, AP1S1, NRDE2, GNB5, MAFK, ZNF506, ZBTB43, SLFN12, ICAM4, WNT4, NAA30, METTL15, POP7, PRPF38B, TMEM107, RPLP1, RBMXL1, PLCD4, TBC1D9, YLPM1, B2M, FAM168A, ROBO3, GLCE, MRPL15, RSF1, NMT2, PSMD4, ZNF529, IDH2, ARHGEF6, SLC35D2, PFDN2, KLF10, NANS, ZNF708, EIF2S2, CARD19, EIF4E3, SF3B1, PARVA, CPSF7, PFAS, TNFRSF10B, EIF4H, ANKRD28, MICA, RBM33, KIF5C, SERPINA11, SLTM, PITPNC1, SFMBT2, ZNF160, CTNND1, PIK3C2A, PURA, N4BP2L1, EBF4, SMURF2, ANKRD42, HADHA, ZBTB44, STMN3, PARP3, TMEM150C, C18orf32, STAT5B, HAPSTR1, NOLC1, POLK, CD83, TMEM26, C10orf143, TM4SF18, ITPR1, ISOC2, ITGAV, TCTN3, HMGN4, SNX10, HIPK1, SLC2A10, RAB32, WNT3, CCT3, DACH1, PLA2G6, PDS5B, PSMB2, GFRA1, MAFF, DPYD, PER1, LIPA, DLC1, CHD8, ATF2, LRATD2, RGL3, DPP8, DNAJB9, PIGZ, OTUD4, PRDX1, SF3B2, ERICH1, ATP5MC3, CASZ1, VEZT, BOLA2B, PTPN21, RNF138, DCN, UBE2G2, INPP4B, ZC3H12A, SNTB2, RPS19BP1, KLC1, APH1B, AKAP7, G2E3, H3-3A, SOCS2, PATJ, SHFL, ZNF660, EPHB4, CCNDBP1, WNK4, PHF1, METTL17, MOSMO, SLC6A6, PABPC1L, MAP3K1, SLC16A6, BLMH, RUNX1, DRC3, STMN1, THAP12, LPIN3, RANBP6, STC1, ZMAT3, GPR27, IQCN, PHOSPHO2, MDP1, HELZ2, ELP5, AKAP10, NUP98, VIM, ATP10D, CYRIA, RAB5IF, COPS2, TIMM13, ERO1B, NME1, ATP5F1B, MAGED2, ARL13B, QKI, MYH10, DCBLD2, RPL35A, ZNF219, EPC1, SP3, SREK1, UMAD1, SEMA4A, CHKA, MRPS15, TMEM183A, PTPRA, IRAK1, TZMP1, SERPINB9, KANSL3, NDEL1, C8orf76, F3, MRPL55, SERINC1, GRAMD2B, MCC, TXN, SC5D, FNIP1, ZNF623, PRPSAP2, RNF149, CACNA2D1, RNF187, PPIA, NHLRC3, DCP2, SLC25A37, LRCH3, MFAP2, TAF10, PDE6B, FABP4, UACA, ESRP1, MOB1B, PHF3, EPOR, PTPA, PDE4A, FRA10AC1, PHYKPL, PCGF5, CTDSPL2, CDC20, REV3L, CRY1, TNRC6B, CCDC124, PARD6B, TEN1, ERBIN, AREG, OSTM1, H1-2, DIXDC1, SLC25A5, PLEKHB2, ACADS, IDUA, SETBP1, RBM5, BLOC1S6, ANKRD30A, TMEM260, SRRT, TM2D3, HMG20A, PALS1, LSMEM1, NDUFA1, NGDN, GOLM2, THADA, NXPE3, PLPPR3, TCF7, SERPINB8, RPUSD4, MPRIP, MLH3, IKBKB, CCDC32, RPH3AL, ARK2N, CTSZ, PTCH2, SPATA6L, PCYOX1, GPNMB, DCTPP1, ME3, TENT5B, SIPA1L1, GFUS, SH3BGRL3, TMTC2, SRM, F12, SDC4, TRIM69, TMX1, ARHGEF37, DDX24, OPA3, CHD2, SOCS3, RPS4X, LEPROT, MELTF, TDO2, SUSD6, UBE2M, SELENOK, USF3, MORC4, HSPB8, WBP11, FRY, RBM27, TVP23C, FBXO3, ARRDC4, C2orf92, RAB11FIP5, AMFR, AIG1, SLC67A1, ZDHHC2, RPL29, SEC62, ACADSB, FTO, CUL5, C5orf15, SEC14L2, FASTKD4, EXT2, PKP2, RPS29, UAP1, DDX5, S100A11, CHRDL2, AZI2, USP40, GSTM2, FZD3, FUBP1, PLOD2, WTAP, DICER1, SLC7A1, MRPS34, RBM24, FAM221A, OTUB1, NDRG3, EXOSC8, SIRT7, CSNK1A1, ISG20, THEM6, SEL1L, ARMC1, NPW, ADHFE1, CLN5, ZNF141, RAB30, DGKH, NFKBIZ, SMG6, SYNE1, LMAN2L, COX7A1, CRISP3, ZNF493, POLR2K, PLEKHF2, MRTFA, ARIH1, NFU1, NPAT, ASB13, SAMD4A, MEF2A, BRIX1, MIS12, KMT2E, EOLA2, UBE2A, FYRD1, AFDN, SERGEF, PPP6R3, CCNK, GPATCH8, FGFRL1, CCDC126, TAOK3, ATP6V0B, SLC19A2, IFT88, FLCN, MAST4, MREG, NDUFB3, CDK2, EFEMP2, BTD, ARMC9, GPI, HK1, FILIP1L, SHANK2, SBNO2, CHSY1, TMEM87B, IFITM3, CPT1B, CCDC158, BCL2, BRAF, VTCN1, CGGBP1, TLCD2, C2CD5, CBX7, AHNAK, RPS13, RELA, FRS2, BTRC, TSPAN5, RFX1, ZNF154, RGCC, SLC7A8, TRIM46, SLC6A4, GNG10, SCAF4, ZNF429, RAB8B, CTDSP2, MYCBP2, KRABD2, SAV1, NUP153, CFAP410, QPRT, MAT2A, WDR11, PARP6, XRN1, GPATCH2L, USP32, ATP1B1, CHM, PLCD3, DHX33, RABGEF1, OFD1, SPPL2B, CHDH, APBB2, MT1M, REV1, CLDN12, GLO1, MBTPS1, TMEM126A, KLF13, PI4K2A, CCDC14, MANEA, WDR24, MED26, ZNF559, ST8SIA6, RPS3, GFM2, FAM3B, RBMS1, SEC11C, SOCS7, EIF3H, FAM133B, PLCH1, MRPS26, DHTKD1, UQCRH, TMEM98, BMPR2, SBDS, VPS53, MRPL38, SLC41A2, NGRN, ZBTB4, TTC23, ATG2B, CREBZF, DST, STEAP4, STX11, PITPNM1, TMEM60, CYP20A1, VPS36, RHOD, SLC52A2, PDP1, FSTL1, SRSF5, NCOR1, FAM53C, SCML1, MRPL51, GRB10, SYPL1, KLF6, DIS3, NAXD, HERC5, EFHC1, TBC1D2B, NBEAL1, ZMYM5, PREX1, TXNDC9, SLC16A9, PDCL3, FLII, RABL6, PLA2R1, POLR2A, KIDINS220, MRPL12, RBM26, SLC38A9, NR2C2, PGBD1, AKAP11, CLIP1, XBP1, PAPOLA, TRIM44, SENP2, PPP1R15A, KRT18, PPARA, RAB25, KTN1, CAP2, FAAH2, TOR1AIP1, ZNF43, SRARP, TAPBP, PMAIP1, OTUD1, ATP1A1, DGCR2, NDUFB9, FOXN3, PML, MZB1, ACADVL, FAM178B, HECTD2, ZBED5, TCEAL4, SRSF11, FAM13B, SMAD3, NOP53, SLC26A2, ST3GAL4, MBD5, SPARCL1, GAS6, CEP162, KIF12, ZNF621, COX5A, USP12, ACP5, STX17, MRPL3, HIGD1A, TOX4, AFF3, COASY, SPTBN1, EMP3, COMMD5, PRRG4, PCF11, CAPN8, SHROOM3, SLC44A1, RAI2, PLSCR4, ZNF334, NSUN6, EXOSC4, PRPF8, H2AC8, B3GLCT, STX8, LAMTOR5, ROCK2, TLE3, DLGAP1, ZNF516, MID1IP1, SERPING1, TXNDC15, RTL8A, FBXL3, ENO1, PNRC1, CNIH1, PER2, TEAD1, MYO9A, C1orf226, TM4SF1, NOTCH3, RCC2, CCNT2, LAD1, PHTF2, MB21D2, S100P, ZNF292, WDR82, ZCCHC3, ZNF91, NIBAN1, TALDO1, ZNF117, AEN, INPP5K, WDR20, ATP2B4, RYK, TTC19, MINDY2, SUMO2, PIGA, MAPK8, MEPCE, UBE2I, CNTD1, BRDT, IRF3, PCBD2, SAE1, FBXO2, RANGRF, SPICE1, EIF4EBP3, TAF1B, CEBPZ, IFITM2, SGMS2, TTLL5, MARK3, ICA1L, ACKR1, ANKFY1, NAV3, TOM1L2, IL6R, NAB1, BEND7, MPV17, RPL41, OSMR, RPS27A, REL, TRIB3, CTSO, HMGB3, STRN3, GSTO1, TCEAL8, FAM111A, LLGL2, CTNNBIP1, ARID5A, CCDC167, SPINK8, PDLIM4, ANAPC4, ANKH, SETD2, PCLAF, GJC3, TNFRSF14, CCT6A, ATF6, KLHDC1, SPCS1, SGCB, CGNL1, ROR2, HSD11B1L, RAB21, FOSB, UBP1, HOMER2, PSEN1, RIGI, PHC3, PLEKHA3, TXLNG, JADE2, ARHGEF10, MAP2K4, ATP9B, PHF23, CSNK1D, GUCY1A1, RBM23, PPP3CA, MTFP1, GCFC2, ADAM10, LAMA5, CFAP46, TGFB2, PPP1R36, KLF4, TARS1, ZNF410, RARRES1, ZFAND5, STAT3, TCAF1, ERCC6L2, ZNF395, DNAAF9, IL17RB, DDX17, IKZF4, PAWR, CDR2L, KDM4B, POM121C, SDC2, HSPH1, ARRB1, IQCB1, TCIRG1, GNB1, MRPL13, SNX24, GOPC, APPL2, ITSN2, MGMT, ANXA2, USP47, RBM25, TMEM267, MNMIP1, HNRNPUL1, IL20RA, HNRNPH3, ZNF107, AZU1, ACYP1, AMOTL2, ATF1, TSPYL2, C17orf75, TRAF6, TFAP2A, BBS5, SRPRA, SRP9, RNASE4, LTAP1, PTPRE, SLC50A1, ALDH6A1, APBB1, ZCCHC2, SACM1L, PEAK1, THOC6, NR1D2, CLK4, GARRE1, NLRX1, ALDH1A3, ABR, CLSTN2, RAB2A, SORL1, SAPCD2, ELOVL5, CNOT4, RCOR1, WWC3, PTHLH, BATF, WEE1, RNF167, ADPGK, DDB2, PPP4R2, AJM1, IVD, IL32, LMBRD1, ALKBH5, CMTM6, DMAC2L, CELF1, APOL3, GSTO2, DNAJC27, NCKAP5L, NCKAP5, SLC22A17, HDGFL3, LIN52, MYH9, ANO9, NRIP3, NDUFS6, RGP1, TMSB15A, RPS14, FBXW5, LRP2, NCOA1, TNFSF12, ARF1, C22orf39, PRKCH, FAU, TMC6, PPP1R10, MYB, FOXO3, PKP4, RPS9, PRSS16, FAR1, VGF, GPR157, SORBS1, ZDBF2, CROT, LAPTM4B, CHRNB1, RPL18, DDX10, SP100, RPL12, C1RL, TAF1D, BACH1, SFXN5, NAA38, NCBP3, ZNF430, OSER1, SPNS2, TBK1, CLSPN, MIB1, NOC3L, TMED2, NANOS1, PELP1, ZNF706, CD44, PSMD10, PCNX4, CENATAC, P2RX4, SLC27A1, AK9, PPFIA1, MRPS12, RAP1GAP2, HERC1, CTDNEP1, DENND2B, MIDN, SCP2, INTS6, FLNB, PDCD6, C11orf52, SRI, ZNF83, ADISSP, ZNF793, IL6ST, TXNL4A, CYB561D2, NT5DC2, CD59, FBP1, SIK3, ANKRD12, EPN2, TPP2, ZC3H14, PNPLA8, CDC14A, H2BC9, AGPAT5, RSRP1, SERPINB1, ALPK1, HDHD2, CYBRD1, TRAPPC1, CPQ, MYOF, LAMA3, SIRT3, RETREG1, PSPH, KNOP1, ZNF717, UBXN1, NOS1AP, CXCL16, MYADM, SPIN1, SRPX2, AASS, TRIM11, DTX3L, HIPK2, FANCM, UBE2V2, ATP1A4, N4BP2L2, RIC3, MAPT, PIP4K2A, PLAAT4, HDAC7, SESN1, SSPN, ADK, SLC3A2, MAPK13, ATP5F1C, CRIM1, TECPR2, MTA1, IGFBP3, NPHP3, KLF9, RBM7, MAB21L4, TUT1, NMNAT3, SNRPD3, GLYATL2, MINK1, KMT2A, NNMT, SENP5, DPY19L1, YARS1, GASK1A, EHD2, DYRK1A, CNTNAP2, SAFB, UBE3A, ICE2, CDC40, LPCAT1, ZNF791, IL27RA, PPIL4, PPP2R5E, ZNF134, DNAJB12, ETV4, SLC25A35, MRPS23, TAB3, TFCP2L1, CYP4F22, BRD10, DOCK1, GPT2, IFI35, TPM1, LAMB2, RTN2, PHF21A, RBMX, HSD17B8, PDE8B, EPB41L3, ASH1L, MBNL2, EFL1, TMEM9B, CD302, BCL9L, ALOX5, GOLGA8B, PPM1A, ZNF331, YBX1, STMND1, PGD, BICD1, CHPT1, H2BC11, DCAF17, COA1, LRRC23, SLC25A44, EIF4A2, SPAG7, RPS25, BTBD7, ZNF267, PGGHG, TMEM88, KATNBL1, AGO3, MRPS24, AIF1L, PCED1A, NDUFA6, DET1, CAT, PACC1, ESR1, SLC39A14, MCFD2, FNBP4, ZNF415, PBRM1, WNK3, COPS5, HAT1, PRDX6, CCT5, DEGS1, FARP1, SERPINA5, ENTPD5, LACTB, PLAT, NSMCE3, GIGYF2, HLA-C, KMT2C, FAM50A, C11orf58, VWA8, METTL16, DUSP8, CMYA5, CEBPD, LYPD6, PTPN12, ZSWIM7, STAT2, CFL2, FRMD6, ANO6, VPS13C, COX10, LAGE3, TMEM256, ARSG, IQUB, PLSCR1, ARAP2, NFE2L2, MTFR1, NDUFAF6, EGR2, FUT8, ERAL1, CLASP2, CENPC, NEK3, USP11, WSB1, DUSP15, SEMA6A, RESF1, VTI1B, CPNE3, MIDEAS, HELB, KDM2A, SLITRK6, TSPAN4, IPO7, CSRNP1, GINM1, MAML2, PALM, LCMT1, LMO4, EPHB6, MLPH, MYSM1, DNM1L, SYTL4, RNF128, LRRFIP1, SH2B2, STEAP2, ARHGAP21, SHC2, PABPN1, SON, LATS2, RIPK3, RSBN1L, EHD4, STC2, PSMA7, ADAM28, SLC26A3, NSUN7, CCDC66, DRAM1, GGT7, SMU1, PNN, TMUB2, CDC42BPB, PLEKHA6, FAM107B, CGRRF1, BAG5, TRA2B, LRCH1, CRY2, PIGH, PSMB3, RABIF, PRNP, SMCHD1, TMBIM4, SCAMP2, MVK, SCAF11, FBXW4, DERL2, SHISA4, BTG2, SYTL2, BPIFB1, TPRG1L, NFIL3, CAMTA2, SIRT1, TCEAL1, PNRC2, COPE, TCEAL3, GPS2, TLK1, PTPRK, RBP7, SCAPER, TYW3, ENY2, ACIN1, INO80, DCP1A, MXRA7, SAA1, SLC7A2, TBC1D15, PPM1K, RAMP2, HOPX, PNISR, WASHC3, XRRA1, BSPRY, EIF4A1, CTXN1, TBCE, STX16, PYCR1, NUMB, TDRP, TXNIP, BIRC2, CPLX1, TGOLN2, BKGD, CCNH, MYBBP1A, CIC, TPRG1, DENND5A, DBN1, ACAD11, CYB5D1, DECR1, TTC17, SCOC, CENPU, FAM76B, YWHAZ, CIRBP, CYSLTR1, USP28, ULK2, CDKN2A, KIAA0586, CIMAP1B, PIR, HIPK3, PM20D2, RABEP1, TNFAIP8, AJUBA, PIAS1, ABI2, NQO1, ZNF445, TRIM22, GABBR1, MAGI3, SMIM5, CDC42EP4, ZWINT, KLHL15, ZFP36L2, GLUD1, HLA-F, GK5, TMEM53, GSAP, ZRANB2, ATP7A, NUMA1, SRRM2, NDUFAB1, OSBP, IFNAR1, MBP, TRAK1, MT2A, KRT14, NOSTRIN, TNFRSF12A, ANKRD10, EPB41L5, MET, SKP2, FOSL2, ARHGEF12, EIF1AX, TMEM35B, RPP14, ARHGAP12, UBAP1, FUZ, MAF1, RPP25, SAFB2, AP4S1, CRACR2A, BCAP31, RERG, CPEB2, FHIP1B, ZFP82, USP34, KANSL1, MARCKSL1, NEDD4L, CRAT, NPC1, RASSF1, NEK10, ADGRL3, CMTM7, PIGL, STMP1, UBE2B, ZNF138, MPDU1, ENSA, EIF5, CDC50B, ZZEF1, HLA-E, COBL, SEPTIN8, HSD17B12, RAP1B, BIRC3, DLG5, PARP14, MTERF3, MTHFS, SRCIN1, WAPL, KIAA1217, ALG9, CDKN1A, RPL10A, ZDHHC17, SELENOT, GATAD1, ZNF662, RAPH1, HNRNPA0, ATPAF2, RCL1, YTHDC2, BYSL, RPL36AL, STX3, PTPN18, SLURP1, UNG, SHMT2, WDR48, CREBL2, PRDX4, GNAO1, TTC6, APOBEC3C, IMPACT, PRPF39, RALGPS1, NECTIN2, DNAJB6, INPP5J, ORMDL1

Column: can-24-3023_supplementary_table_6_suppst6.xlsx-S6L-HGNC_Unique
Genes (1907): ATG2B, ACADSB, LPIN1, SYNGR2, CTDSPL2, EXOSC8, S100P, RNF187, IKZF4, RARRES1, PLSCR1, PDS5B, UACA, EMC2, MINDY2, TXNDC15, LYPD6B, CFD, DYNC1H1, PNPLA8, LRRC10B, NRIP3, NDRG3, PSMA7, FUT8, EPB41, THSD4, SREK1, USP34, COX10, DDX10, INPP4B, SYNJ2BP, FBXW4, HID1, ATF6, EPC2, TSPAN4, ZNF43, PTPN21, MRPL55, EFEMP2, CEP85L, MYO1C, ATP2B4, CCNT2, GADD45GIP1, MT2A, C22orf39, NSMCE3, LRATD2, COPS2, AKT3, GHDC, FTO, AGPAT5, HECTD2, PFAS, RGCC, PRKCH, RPS25, ACADVL, SMG6, RBM23, IL10RB, CCL4, SFPQ, COX7A1, YAP1, ATR, ITSN2, GALNT6, FOSL1, STEAP2, GABBR1, IFT57, SYTL2, PELP1, PNRC1, SOCS2, IFNAR1, GSTM2, RPLP1, RNF167, HADHA, LSM10, LRIG1, NOLC1, CMYA5, TCAF1, ARHGEF17, IFITM2, WNT4, PDP1, NMT2, MBD5, MRTFB, PLEKHA3, CPEB4, WEE1, PDCL3, C1R, ESR1, SRARP, ZNF529, ARIH1, VGF, CLPTM1L, KLF4, ZKSCAN8, ADGRG6, MOCS1, SIRT7, METTL15, ZC3HAV1, F3, CHKB, ARID5A, IGF1R, MAOA, RNF223, PARP14, VPS53, CAMK1, GPATCH8, TMEM60, ATP5MC3, PDE12, MRPS7, MYCBP2, TMBIM4, CPLX1, SERINC1, P2RX4, MRPS17, TNFAIP8, ENY2, IER3, GRB10, HEMK2, EPC1, LRP10, EIF2S1, NDEL1, SLC2A10, WAPL, LMO4, SLC16A9, CDC42EP4, IQUB, PCNX1, GLUD1, STMP1, ZC3H14, ITFG2, NEK9, NOS1AP, MPHOSPH8, SETBP1, PPP1R13B, PTPA, PPP2R5E, VTCN1, RAB25, ERO1B, USP47, RELL1, TFAP2A, RIF1, CDR2L, SERPINB1, METTL17, ZC3H13, CCNDBP1, SECISBP2, CFL2, CFAP68, SEC62, MIDEAS, APH1B, LATS2, KDM6B, MBTPS1, ZC3H12A, NHLRC3, GNAO1, FAM50A, EPN2, CCDC68, CEBPD, SRI, RAP1GAP2, CYP20A1, SHANK2, XRRA1, LIPA, DAAM1, CCNL1, DUSP8, DMTN, NANS, YTHDC2, TLE3, LAPTM4B, PTPRE, CELSR1, GDI2, PPIG, NAB1, CLDND1, ADHFE1, TMEM256, FLII, GTF2H1, CEP57L1, ENTPD5, LCMT1, TMEM183A, RYK, IQCB1, ZNF559, PALM, IDUA, ZNF721, PRPF38B, NSUN6, MRPS26, LRRFIP2, CMAS, KNOP1, BATF, TTC17, AKNA, NR3C1, PTCH2, CCNH, SLC1A5, SLC16A6, SHARPIN, INPP5J, STOM, ZNF395, DST, PLEKHA4, KLF9, MACF1, HLA-A, CNOT2, ARID2, ZSWIM7, TMEM260, TOX4, PARP6, TRIB3, ITGA10, GSTK1, SAV1, MRPL37, SPICE1, ABHD5, CLASP1, LAMB2, CCPG1, EIF4EBP3, UQCRB, RABEP2, OSER1, OFD1, RCOR1, PDLIM4, MAFK, BCL9L, PARP3, DNAAF9, CACNA2D2, ABR, MGMT, SELENOT, ACADS, TNFRSF14, GOLM2, SMAD3, HLA-B, TMEM98, NEK10, ATP5PD, DELE1, NPC1, OSBPL1A, PIGL, CA12, CROT, PGD, CD44, TALDO1, MRPS34, AKAP10, PLCD3, TECPR2, SDC4, MT-ND1, PRSS16, ING1, CASZ1, VIM, BAZ2B, NINJ1, NFKB1, MYH9, ARHGAP21, EIF4E3, UBE2B, ARHGEF37, SYNE1, RPS27A, SAMD4A, NPAT, LAD1, FKBP5, FRMD6, ETNK1, TMEM267, CMTM7, PITPNM1, GNG10, SYPL1, KANSL3, JADE2, CYC1, ZNF134, ANKRD12, TAF10, ANO9, LMBRD1, DERL2, TSEN54, NFATC2, NDUFAF6, TNFSF12, SLC67A1, MRPL41, ALG9, GRINA, PTPN12, C2orf92, ATF1, TINF2, GPR162, SLC44A1, RPS9, ARHGEF35, IVD, CLASP2, ABHD2, BTBD7, PIGH, UBL4A, MARCKSL1, ADISSP, BRAF, CBX7, EPB41L5, FYB2, ZNF587B, ZNF254, EHD4, CHPT1, RTL8A, CLIP4, DENND6A, HDGFL3, WDR20, PLCD4, SIPA1L1, CHDH, GCNT2, AJUBA, PRR7, TRAK1, PLEKHF2, STX3, CLSTN2, BMPR2, MED13, PPM1K, NR1D2, ACP5, DORIP1, SLC25A36, CLK1, GPR157, FSTL1, FXR2, STX17, ARHGEF12, TRIM22, C2CD5, EIF3F, CTNND1, ATP7A, UBR3, NFU1, ANKRD36C, MNMIP1, ITPR1, APLP2, FNBP4, REV3L, PCGF2, FAM133B, QPRT, UBE2V2, NEDD4L, UQCRH, MAP4K5, USP40, UMAD1, PPP1R36, LAMA3, CTR9, BTF3, HLA-E, ADK, PPIA, BRD10, SLFN12, RPL26, RAB11FIP5, CHKA, FRY, DET1, SDHD, PSMB4, ETF1, CAMTA2, NUP160, INPP5K, PARVA, PIGA, RPUSD4, TRA2B, KIF12, PDE8B, ERCC6L2, LASP1, BTF3L4, RETREG1, VWA8, HSPH1, MBNL2, RRAGA, REL, NXN, NKTR, IL6R, TEAD1, PML, SCML1, SLC7A2, RALY, FAM168A, NRARP, RBMXL1, APOL3, PHTF2, SAFB2, TRMT9B, TNFRSF11B, ZNF660, USP32, OTUD4, N4BP2L1, FLCN, PHF3, BLMH, ARL1, SBNO2, TARDBP, SLC25A44, ACOX1, FOSB, SLC7A1, MARCHF7, CYSLTR1, ATP1A4, ITPR2, IL20RA, PLAT, PLXNC1, CDC50B, PCYOX1, OTUB1, UBE3A, NT5DC2, USF3, CCT3, GGT7, JUND, NDUFA1, ARHGAP12, VSIG2, MAPK8, C18orf32, ZNF92, OTUD1, SAMD8, DYRK1A, SQOR, DNM1L, PNISR, EIF4H, ME3, ERGIC1, RLF, MAF1, UGGT2, NOC3L, RBM5, NOL3, WWC1, CNTD1, ZFP82, NPW, PSMD10, SLC26A2, RCL1, PNPLA2, GALC, ANKHD1, ABCB6, ULK4, SEPTIN10, EOLA2, ATP6AP1, SP100, WBP1L, FILIP1L, C1RL, C8orf76, FAM13B, ULK2, ANKH, PHF23, ZMAT3, WDR43, RSF1, CCDC85C, CHD8, GOPC, FAR1, SOCS7, LPAR6, IFT74, FAM111A, ZBED5, CGRRF1, CALML5, NT5DC1, SRRM2, ZNF706, NAA38, GPS2, RALGPS1, HMG20A, IGFBP3, MLLT11, SCOC, APOBEC3C, MAFG, SRCIN1, ARHGEF6, REV1, SPNS2, SDC2, CDC20, RBM33, ACKR1, RABIF, TRAF3, SLC7A8, SHMT2, PDK4, NXF1, SCP2, PSMB2, THEM6, ZNF154, TPM1, SH2B2, ARMC1, NNMT, PODXL2, CUL5, EPHB6, CLK4, MRPL12, CPSF7, LGALS7B, RNLS, SORBS1, ABCA5, PSD4, ADAM17, CCT6A, FHIP1B, RELT, SMCHD1, NUP153, QRICH2, SP3, MIDN, DHRS7B, ANKRD10, ARHGEF7, PLAAT1, ADPGK, DNAL1, CHM, UBE2A, GARIN4, WWC3, NABP1, CCDC12, CCDC14, COPE, DUSP15, MBP, ANAPC4, TRAPPC1, SKP2, LAGE3, SRSF11, UBXN1, FAM171B, ARSG, BSPRY, TIMM13, CELF1, BOLA2B, MYH10, KIAA0586, TMEM87B, SEPHS2, MANEA, RNF149, SHROOM3, CLDN12, ALDH6A1, SELENOK, LRRC23, COPS5, PDCD6, RESF1, FBXW5, GINM1, OSMR, HAT1, DCTPP1, SFXN5, PFDN6, SLC27A1, FASTKD4, PRDX1, BRDT, AJM1, KLHL15, CAP2, STAT5A, ARPP19, ZNF662, ARHGAP40, PIP5KL1, MAGI1, WDR48, AMFR, SNTB2, BLOC1S6, ORMDL1, MOB1B, KMT2A, BAHCC1, C11orf58, SLC22A17, RPH3AL, KRT14, GNG12, TBC1D15, AKAP7, ZNF331, NOSTRIN, RNASEH2C, NXNL2, NMNAT3, TGFB2, RPS19BP1, CEBPZ, FRA10AC1, NCBP3, RAB11FIP2, CAPN8, SGMS2, ARHGAP39, EPM2AIP1, FAM178B, CENPC, MYADM, TXN, CCDC158, CTSZ, TOR1AIP1, RSBN1L, KIDINS220, FKBP1B, MXRA7, NAXD, ALKBH5, RNF138, CIMAP1B, SCAPER, ARMC9, ANKRD36, TRIM44, MTERF3, EBF4, STMN3, VPS13A, POM121C, CENPM, FOXO3, MCFD2, PSMD4, ZNF117, NICN1, RAB30, EMC7, TARS1, BACC1, DBNDD2, MREG, USP11, TMCC1, CCNG1, MRPS15, EHD2, PRPF39, F12, SACM1L, RIPK3, AGO3, PDLIM1, SMURF2, HMGN4, ATP6V0B, RPS4X, COMMD5, CFAP410, RNF128, RILPL2, ADAM10, HERC5, DDX24, RALGAPA1, COA1, MAFF, PRPSAP2, TBC1D5, MED26, YBX1, HMBOX1, PURA, TMEM88, SEC14L2, SAE1, CDS2, KDM2A, INAFM1, PRDX4, CFAP69, KLF10, FAM107B, OPA3, STIM1, SF3B2, RBM26, DCAF13, IQCN, PEAK1, IKBKB, PPP1R10, SH3BGRL3, ANKS1B, CDKN2A, TPBG, EOLA1, LMCD1, LPP, GLO1, EFL1, DOC2A, NGRN, EIF2S2, APPL2, OSBP, TSC22D2, SPAG7, AFF4, PLEKHG3, MAP2K4, MBIP, KCNN4, MOSMO, PLCH1, H2AC8, PCSK6, ZNF160, HSPB8, RPL10A, PHF21A, BCAP31, TRIM46, ENOPH1, TAPBP, NME1, RPL36AL, RPP14, AKR1A1, ZMYM5, SPIN1, ESRP1, RPS14, CCDC126, DRAM1, ATP5F1B, MAN2C1, TYW3, HSD17B12, CTC1, FOXN3, DCN, DGKH, RAB3D, ZNF791, BAG5, TTC23, CCDC32, GPR27, FBP1, HLA-F, LAMTOR2, PLEKHA7, TAF1B, RNASE4, PTPN18, MCC, ZBTB38, COX5A, NDRG2, JMJD4, EMP1, PTHLH, MAP3K1, FUBP1, RAB21, RAB32, NPHP3, BTD, G6PD, RLN2, PLPPR3, COASY, N4BP2L2, BMAL1, LRRC8E, H3-3A, EPHB4, FHIT, MADD, C5orf15, CD302, ERICH1, SGK3, AIF1L, STC1, TCEAL8, TMEM135, CTXN1, ZWINT, SLC3A2, MPRIP, JDP2, UAP1, PSMD11, NFE2L2, TDRD3, SHISA4, ZBTB16, ZNF430, UBE2M, PPP6R3, PSMB3, MTA1, H3C10, TTC21B, CENATAC, MRPS24, HNRNPUL1, PPM1A, ELOVL5, TES, SSH3, TNK2, ENO1, NCS1, WSB1, CPNE3, UBP1, CAMLG, STEAP4, SLC25A35, CCDC170, GREB1, SLC25A26, MLPH, TMEM126A, CCNK, PITPNC1, KMT2C, PIR, ZNG1E, MDM4, FAU, TSPYL1, TZMP1, SPTAN1, CYRIA, FAM221A, CDC40, PACC1, ANKRD42, DDX39B, SLC41A2, AREG, TRIM11, EIF5, DDX17, TUT1, ZNF267, NDUFS6, XPOT, ARHGEF10, SBDS, PBRM1, SESN1, MAGED2, VEZT, KLHDC1, CARD19, ANKRD28, LMAN2L, SPARCL1, ZDBF2, PCED1A, MIB1, BBS5, PCNX4, AASS, HELB, PLA2R1, ACTN1, TRAF6, CRIM1, MAPK1IP1L, JAK1, DTX3L, PRCP, SLC6A4, FBLN1, CDKN1A, NUP98, PLEKHA6, PYCR1, STC2, SVIP, SRPRA, BIRC2, ARHGAP33, VTI1B, DDX5, SHF, KANSL1, ITGAV, DCBLD2, ZBTB44, NGDN, GAMT, C17orf75, SNRPD3, KIF5C, BRD4, PRPF8, MRPL3, ATP9B, TPRG1, ERBB4, TLCD2, PPP1R15A, CHD2, PPIL4, NEK3, RPAIN, ARL13B, ZNF493, MT-ND3, ENC1, CSNK1A1, HOMER3, RAD51D, RABGEF1, CYBRD1, PER1, ZNF445, ERAL1, DPY19L1, STAT2, RAP1B, ABAT, SGCB, HDAC2, ARK2N, CRACR2A, MYBBP1A, ATF2, RANGRF, SORL1, CNIH1, ZNF219, EXOSC4, AP1S1, MALT1, ATP1A1, PAWR, WTIP, FARP1, WDR11, ST3GAL4, ITGA5, FAM3B, CHSY1, SEMA4A, CIRBP, HIPK1, PCM1, WDR89, ZBTB43, STMN1, PSMA5, ATP1B1, MINK1, DHX8, BCL2, PTGR2, RERG, LAMA5, RIGI, B3GLCT, TDRP, FUZ, CDC42BPB, PHYKPL, IDH2, FSTL3, ANKFY1, ZCCHC3, KMT5B, VAMP2, TMEM9B, TXNRD1, SIDT1, PLA2G6, FKBP4, CLMN, USP8, RBMS1, EIF4E2, MYO9A, SOCS3, DBN1, RPL9, ANKRD30A, FMOD, MPDU1, ERBIN, POLR2A, GASK1A, SLURP1, MBOAT1, ENSA, COX7B, TMEM35B, CLN5, NEBL, GJA1, SSPN, ESD, SAA1, MT1M, TENT5B, PREX1, SCAF11, PPP3CC, HAPSTR1, BTRC, EXOG, CDC6, POP7, VPS13C, DDX3X, TXNIP, RAB2B, CSNK1D, SCAF4, USP22, IGSF22, FAM110A, HDHD2, HAUS4, IFI16, DEGS1, USP16, MAPT, EIF4A1, SMU1, ASB13, SF3B1, ZFYVE1, MRPL51, KIAA1217, WNK3, MAB21L4, WDR35, RPS3, MRPL38, GPNMB, PCGF5, TMX1, RPS23, LRP1, RABL6, SPPL2B, DNAJB9, CYRIB, KIAA1328, SSR4, NLRX1, HIGD1A, CCDC167, PI4K2A, TMEM147, ALOX5, ALPK1, TNRC6B, SUCLG2, SPCS1, B2M, CREBZF, CHURC1, SENP2, ZNF141, THNSL2, CTNNBIP1, EIF1AX, ACYP1, ZNF620, TBC1D2B, NIBAN1, ILF3, LYRM9, MAP2K3, SC5D, AK9, H2BC9, LRRFIP1, SEC11C, SAPCD2, PHF2, BCAM, AEN, UBE2I, SYNE2, TMUB2, PRRG4, LRP2, RPL32, PSEN1, KIAA1143, ZBTB4, BACH1, ZMYND15, SPATA6L, TXLNG, GTF2IRD2, SAMD11, MAPK13, TRPV6, IQANK1, CREBL2, NCKAP5, MATN3, LACTB, ZNF101, PIK3C2A, BICD1, TENT5A, NUMB, ZNF292, KIAA0753, SP6, CLIP1, NFIL3, GRAMD2B, NANOS1, TBCE, API5, COBL, DNAJB12, EMSY, KCNMA1, SERPINA11, ZNF680, RAB5IF, GDAP1, METTL16, PM20D2, MB21D2, RPL41, AKAP11, FZD5, SAMD9L, POLR3GL, ASH1L, CCDC66, RABEP1, MRPL13, DLC1, CRK, RPP25, GMPS, PAPOLA, MIER1, NOTCH3, SRPX2, TOGARAM1, ROCK2, RAMP2, SHC2, RIC3, UBE2G2, PSORS1C1, ADA2, MAT2A, NFKBIZ, SLC26A3, TM2D3, MAST4, WDR24, TCEAL3, DLST, DAGLA, MAGI3, LRCH3, SLC19A2, DCUN1D3, CRYAB, APOM, RPL3, MYSM1, ARHGEF1, RAPGEF6, LEPROT, NDUFA6, KIAA0319L, TBK1, TRIM56, RGP1, MEPCE, MPP7, EPHX2, MED6, USP25, STX8, SLC52A2, IL27RA, RTN2, ZBTB20, FBXL17, IFI35, SON, RANBP6, TTLL5, PPARA, ZNF623, PLEKHO2, FHL2, G2E3, KLF6, SPTY2D1, RXYLT1, MYOF, PHOSPHO2, ZSWIM6, KTN1, GPATCH2L, C5orf22, EP300, SRM, SETD2, NDUFAB1, TMEM26, ICE2, SEMA6A, QKI, RELA, NOP53, WNK4, DGCR2, HOPX, CNOT4, HERC1, MNAT1, CCNB2, STAT3, AFF3, PSMD7, ZNF91, PHF1, TCF7, GCFC2, PPFIA1, RHOD, FERMT2, MIS12, TAB3, CLTB, ZNF415, BTG3, ARGLU1, GKAP1, HGSNAT, STARD13, ISOC2, SF1, MMP15, RAI2, GPI, NR4A3, SH3BGRL2, RIDA, ATM, TPP1, ETV4, ZRANB2, NCOA1, ZNF44, TXNL4A, RPL12, FANCM, HK1, GIGYF1, ZZEF1, MEF2A, FES, PCLAF, INTS6, MORC4, FZD3, ABI2, WTAP, TRIM66, HOMER2, DENND2B, CUX1, TMTC2, FYRD1, SMC5, DCAF17, ZNF654, C1orf122, FAM53C, ANG, CNTRL, RRP36, RGL3, ARAP1, MTFP1, HDAC7, MRPL58, YWHAZ, TXNDC9, CTSO, TMEM243, CWF19L2, SPINK8, INTS8, PIGZ, ST8SIA6, TRMO, TGFB1I1, CHCHD2, RBM7, CAT, TAF1D, MICA, ADAM28, TGOLN2, AK3, CTDNEP1, SERPINA5, SENP6, INO80D, NCKAP5L, PEA15, DPP8, PLSCR4, CENPU, PRDX6, CPEB2, CMTM6, PDE4A, NRDE2, DOCK1, EIF3H, SLC35D2, SQLE, PGGHG, CFAP91, SRSF5, IL6ST, IFT88, SERPINB9, STON2, KAT6B, THAP12, GSPT2, ZNF100, ROBO3, ATP5F1C, RPS13, IRS2, MRPL36, DCP2, DNAJC27, VMP1, HNRNPH3, CD59, EXT2, PKP4, LRCH1, EMP3, BOP1, NECTIN2, ZNF717, ZNF793, POLR2K, RBM24, RASEF, IL17RB, PKP2, DLG5, PCF11, ZNF429, SRRT, DPYD, ANKRD49, VPS36, KLC1, FAAH2, ZNF708, GIGYF2, PNRC2, MARK3, ABL2, DRC3, CYP4F22, DLGAP1, BGN, ICA1L, DCP1A, ISG20, SLC25A37, ACAD11, MOK, NAMPT, CAPS, CISD3, MFAP2, NFAT5, IFITM3, PIP4K2A, ACBD4, PRNP, DYNLRB1, PPP4R2, FBXO2, RASGRP1, GOLGA8B, WASHC3, VCL, CRISP3, BTG2, CLDN4, RPS6KA3, DIXDC1, GLYATL2, LIN7C, NR2C2, RAB8B, KDSR, NUMA1, NAV3, ELP5, BEND7, SRD5A3, HNRNPH1, BPIFB1, OSTM1, DHX33, SUSD6, RBPJ, PABPC1L, RCC2, SENP5, TLK1, AQP3, APOL1, EGR2, SERHL2, GATAD1, SEL1L, KRABD2, SERPINB8, TMC6, ZFX, SRP9, CAPG, TM4SF1, SAT1, STMND1, MB, PATJ, EIF1B, SERPING1, VSTM2L, PSMD8, SLC4A7, ZFP36L2, MRTFA, WNT3, GNB1, FAM76B, YARS1, ARF1, ZNF410, APOE, TOM1L2, SLC6A6, TSPYL2, ALDH1A3, AZU1, SEPTIN4, SHFL, GSTO2, BKGD, IRF1, DNMBP, COXFA4L3, CRAT, ANO6, FNIP1, RPS29, USF2, STX16, HIPK2, PKNOX1, BRIX1, DENND4A, C5AR2, SLC39A9, CDK5RAP2, AZI2, FABP4, PALS1, H1-2, RBP7, MRE11, NDUFB3, ZDHHC17, FRS2, MDP1, LYPLA2, ANXA2, CD83, AHNAK, DHTKD1, ZNF138, TTC6, TMEM53, PDE6B, FBXL3, CHRNB1, DACH1, ZNF655, CHRDL2, TSPAN5, SLC40A1, SMIM5, BYSL, C2CD3, ZNF621, MLH3, PIAS1, RBMX, PLAAT4, IMPACT, BIRC3, H2BC11, THADA, ATPAF2, GARRE1, RAB27A, SNX10, DNAJC12, C10orf143, ACIN1, CPQ, C1orf226, TAOK3, DCAF1, NAA30, CYB5D1, KATNBL1, APBB2, TFCP2L1, LPCAT1, PGBD1, USP12, TBC1D9, C11orf52, ZNF107, CRY2, STX11, DMTF1, KMT2E, GSTO1, VPS51, RPL26L1, ZNF516, DUSP16, CCDC124, DENND5A, NDUFB9, MFGE8, S100A11, HSD11B1L, SCAMP2, KLHL28, CEP162, NBEAL1, EPB41L3, LPIN3, RAPH1, CACNA2D1, YLPM1, PSMA2, SLC50A1, TJP1, TCTN3, WDR27, NUP35, LLGL2, KDM4B, APBB1, TMEM150C, TMED2, RUNX1, ARRB1, UVRAG, CYLD, CTNNB1, TVP23C, CTDSP2, CACNG4, FLNB, UBAP1, SPTBN1, ABHD14A, PRDM2, ZNF483, CLSPN, TEN1, CGNL1, FOSL2, NQO1, MTFR1, EPOR, PUF60, PNN, PSPH, PLEKHB2, MPV17, DTX3, TCEAL4, PLOD2, IL32, SYNPO, ZSCAN18, CYB5D2, RBM27, ATP10D, IRF3, RPL35A, SENP7, SIRT3, XRN1, CXCL16, SFMBT2, STRN3, ZNF83, NXPE3, TK2, DECR1, EIF4A2, ARRDC4, MRPS23, CNTNAP2, CDK2, TRIM69, GNB5, SUMO2, USP28, PMAIP1, NSUN7, RFX1, TDO2, GUCY1A1, IPO7, SLC25A5, SLC38A9, DNAJB6, RSRP1, TNFRSF10B, GLCE, MVK, STAT5B, ABCD4, CRY1, CFAP46, HNRNPA0, ABCC4, CDC14A, ZMAT1, WDR19, MET, GPT2, TPP2, GTF2IRD2B, ZNF839, ROR2, GFM2, TM4SF18, PFDN2, BCL7B, MZB1, FBXO34, SIK3, XPC, ICAM4, PABPN1, IFRD1, E2F1, SNX19, LIN52, TMSB15A, GSAP, SLC39A14, RPL18, CDCA7L, AMOTL2, XBP1, RASSF1, ITM2C, CSRNP1, MELTF, SIRT1, PPP3CA, UNG, TMEM107, AIG1, LYPD6, CCT5, GRB14, CFAP70, KLF13, AP4S1, GK5, FNDC3A, COQ9, BCLAF3, SGSM2, A1BG, SLITRK6, PHC3, CEP120, EVL, SLC22A5, SCD, ELF1, GJC3, AFDN, MRPL15, GFUS, RBIS, MAML2, HELZ2, WBP11, WDR82, DNAJC24, ADGRL3, PER2, RRAS, LSMEM1, GFRA1, FDX1, RPL14, PCBD2, ARAP2, RAB2A, PAFAH1B1, TCEAL1, CNNM4, DDX18, DICER1, DIAPH1, SLTM, CGGBP1, MCTS1, DIS3, CEMIP2, PPP2CA, RPL34, CCT7, ZRANB1, SEPTIN8, ZDHHC2, PARD6B, TTC19, FGFRL1, DDB2, RPL29, SNX24, INO80, ZNF506, HLA-C, ZNF334, ZCCHC2, ARID4A, OGT, THOC6, SERGEF, BTBD8, PAIP1, KRT18, TPRG1L, GAS6, TLCD1, MRPS12, MID1IP1, SYTL4, MTHFS, SIAE, TMEM220, HIPK3, DSEL, FBXO3, COL4A5, IRAK1, TCIRG1, DMAC2L, MYB, PTPRA, HSD17B8, LTAP1, POLK, UTRN, CIC, NCOR1, ZFAND5, RBM25, TNFRSF12A, LAMTOR5, CNNM3, PTPRK, SAFB, EFHC1, HMGB3, TAF1, ZNF638, CPT1B
